Paper: PMC13637645
Gene lists read by software from the paper's tables and supplementary files (Rummagene). Names were converted to human gene symbols, whatever the organism studied; row order is not kept.

Column: SupplementalTableS1.xlsx-Sheet1-gene_name
Genes (1075): A1CF, AAMDC, AASS, ABAT, ABCA10, ABCA7, ABCB1, ABCB4, ABCC2, ABCC6, ABCG5, ABHD3, ABI3BP, ABITRAM, ABL2, ABTB2, ACBD4, ACER2, ACOT13, ACSBG1, ACSM4, ACTN2, ACVR1C, ACYP2, ADAM11, ADAMTSL4, ADARB2, ADCY10, ADCY5, ADGRG6, ADIPOR2, ADNP2, ADPRHL1, AGBL3, AHSA1, AK9, AKAP19, AKR1C3, AKR1C4, AKR1C8, ALDH1A2, ALDH8A1, ALG6, ALK, ALOXE3, ALPK3, AMPD3, ANGPT4, ANKAR, ANKDD1B, ANKFN1, ANKLE2, ANKRD1, ANKRD34B, ANKRD37, ANKRD42, ANXA10, AP1S3, AP3B2, AP4B1, AP5Z1, APLP1, APOLTP, APOM, APP, APTX, AQP6, ARG2, ARHGAP27, ARHGAP30, ARHGAP39, ARHGAP42, ARHGAP45, ARHGEF37, ARL4D, ARL9, ARMH1, ASGR1, ASIC4, ASTE1, ATF3, ATF7IP2, ATG4A, ATOSA, ATP13A4, ATP13A5, ATP2C1, ATP6V0D1, ATP6V1C1, ATPSCKMT, ATXN1L, ATXN7L1, AXDND1, AZI2, AZIN1, B4GALNT3, BAAT, BAG3, BAMBI, BANP, BBC3, BBOF1, BCAT2, BCL10, BCL2L12, BCO2, BDH2, BIN3, BMP4, BNIPL, BSN, BTBD16, BTLA, BUD31, C16orf96, C17orf67, C19orf38, C1QTNF1, C1S, C1orf226, C2, C2orf42, C5AR1, C6orf58, C9orf153, CA10, CA2, CAB39L, CACFD1, CACNA2D2, CACNG5, CACYBP, CADM2, CAMK1G, CAMTA1, CAP2, CAPN13, CARD16, CARS1, CASP9, CASS4, CATSPERD, CATSPERG, CATSPERT, CBX4, CCDC146, CCDC150, CCDC158, CCDC163, CCDC170, CCDC181, CCDC191, CCDC192, CCDC28B, CCDC63, CCDC73, CCDC81, CCDC88B, CCDC9, CCDC92, CCL28, CCN1, CCNL1, CCSER1, CCT4, CCT6B, CD163L1, CD226, CD247, CD72, CDC20B, CDCP1, CDH23, CDKL2, CDKN2AIP, CDKN2D, CDS1, CELA2B, CENATAC, CENPS-CORT, CEP68, CERS3, CFAP100, CFAP276, CFAP43, CFAP47, CFAP53, CFAP54, CFAP70, CFAP92, CGAS, CHAC1, CHADL, CHD2, CHDH, CHLSN, CHORDC1, CHRNA3, CHRNA5, CHRNB1, CHRNB4, CIMIP2C, CKM, CKS2, CLCN6, CLIC2, CLK1, CLP1, CLU, CLVS1, CNBD2, CNGB3, CNMD, CNNM2, CNNM4, CNTD1, CNTN5, COL14A1, COL17A1, COL21A1, COL28A1, COPA, COQ10B, COQ7, COX20, CPEB3, CPEB4, CPED1, CPM, CREBRF, CREG2, CREM, CRHR2, CRTAC1, CRY1, CRYAB, CRYBA1, CRYBB2, CRYM, CSF1R, CSNK1D, CSPG5, CSRP2, CTH, CTNNAL1, CTSS, CTXND1, CUBN, CWC25, CYLD, CYP2E1, CYP39A1, CYSTM1, CYTH1, DAGLB, DAPK1, DAPP1, DBP, DCAF8, DDAH2, DDIT4, DDR2, DDX43, DDX60, DEDD2, DEF6, DHX34, DIO1, DLEC1, DLG3, DLGAP2, DMGDH, DMRT1, DNAH10, DNAH12, DNAH17, DNAH2, DNAH3, DNAH6, DNAH7, DNAI3, DNAI7, DNAJA1, DNAJA4, DNAJB1, DNAJB13, DNAJB6, DNAJC19, DNALI1, DNER, DPYS, DRP2, DSE, DUSP15, DUSP16, DVL2, DYNC1I1, DYNLT2, DZIP3, EFCAB5, EFCAB8, EFHB, EGR1, EGR2, EIF2S2, EIF4A2, EIF5, ELAPOR1, ELOVL5, ELP1, EME1, ENGASE, ENO4, ENPP2, EPHA1, EPHA8, ERMP1, ERO1B, ESR1, ESR2, ESYT3, ETFDH, EWSR1, EXTL1, EYS, F10, FAAH, FAM117A, FAM124A, FAM149A, FAM149B1, FAM151B, FAM161A, FAM184B, FAM194C, FAM228B, FAM53A, FAM53C, FBLN7, FBXO4, FBXW10, FBXW12, FCGRT, FER1L5, FER1L6, FERMT3, FGF14, FHAD1, FICD, FKBPL, FKRP, FLT1, FLVCR2, FMNL2, FOS, FOXP2, FRMD6, FRZB, FSIP1, FTCD, FUT1, FXR1, FZD8, G2E3, GABARAPL1, GABRR2, GAL3ST4, GALNT3, GALNT9, GALNTL6, GARIN1A, GARIN2, GBE1, GCH1, GCNA, GCNT3, GDF9, GDPD4, GFM2, GFRA3, GHRHR, GIPC2, GJB7, GKAP1, GLCCI1, GLMP, GLRA1, GLYAT, GMFG, GMPR, GNMT, GNPDA1, GPBP1, GPHRA, GPHRB, GPM6B, GPN1, GPR160, GPR68, GPRC5C, GRIA1, GRIA4, GRIK5, GRM3, GRTP1, GTF2H1, GTF3C3, GULP1, H2BC18, HAPLN3, HBP1, HDAC9, HDX, HELQ, HERC4, HES7, HEXB, HHIPL2, HHLA2, HIBCH, HIKESHI, HK3, HLA-E, HMGCS1, HMOX1, HNRNPA2B1, HORMAD2, HPCA, HPD, HPRT1, HPS5, HPX, HSD17B14, HSD17B7, HSP90AA1, HSP90AB1, HSPA1A, HSPA1B, HSPA1L, HSPA4L, HSPA9, HSPB8, HSPD1, HSPH1, HUNK, ICA1, IDNK, IER2, IER5, IFI35, IHO1, IKZF4, IL12RB2, IL16, IL17D, IL21R, IL23A, IL34, ILRUN, IMPG1, ING1, INHBC, INTS12, INTS2, INTU, IP6K2, IQGAP2, IRAK2, IRF5, IRF8, ISG20, ISM2, IST1, ISY1-RAB43, ITGA1, ITGA10, ITGA2B, ITGA9, ITGB3BP, ITIH2, JAM3, JMJD6, JMY, JUN, KANSL1L, KAT5, KATNAL2, KCNB1, KCND1, KCNG2, KCNH1, KCNJ12, KCNN1, KCNN3, KCNQ2, KCNS1, KCNS3, KCTD18, KDM3A, KDM4D, KDM5A, KDM6A, KIAA1217, KIAA2012, KLHDC8A, KLHL20, KLHL24, KLHL25, KLRD1, KLRG1, KPTN, LAMP1, LAMTOR3, LARP4B, LDHC, LDLR, LENG1, LETM2, LGALS2, LGALS3, LGMN, LGR6, LHFPL4, LHX4, LIMK2, LMAN2L, LMOD1, LMTK3, LPAR5, LRGUK, LRP2BP, LRRC34, LRRC37B, LRRC39, LRRC9, LRRIQ3, LUZP2, LVRN, LY6G5C, LY6K, LY96, LYST, MAB21L3, MAFG, MAGI3, MAGIX, MAP1LC3A, MAP1LC3B, MAP3K12, MAP3K13, MAP3K15, MAP3K19, MAP6, MAP7D2, MAPK10, MAPT, MARCHF6, MATCAP2, MB, MBOAT7, MCF2, MCF2L, MCU, ME1, MERTK, MFSD11, MFSD2B, MGAM2, MIB1, MILR1, MLF1, MMACHC, MMP19, MMP24OS, MMRN2, MOAP1, MORC4, MORF4L2, MPIG6B, MPL, MPP4, MRAP2, MRPL18, MSMO1, MSRB3, MTCH1, MTHFR, MTMR11, MTRF1, MTUS2, MXD1, MXI1, MYH11, MYH14, MYH15, MYLK2, MYLK3, MYO15B, MYO1A, MYO1E, MYO5C, MYOM1, MYOZ2, MYRFL, N4BP2L1, N4BP2L2, NAA16, NAA38, NAALAD2, NAPA, NCKAP5L, NCSTN, NEB, NECAB1, NECAP2, NECTIN2, NEK10, NEK11, NEU1, NFAT5, NFE2L3, NGEF, NHERF1, NHLH1, NID1, NIM1K, NKAIN1, NKRF, NLGN3, NLRC3, NLRP14, NLRP4, NLRP9, NME9, NOP58, NOSTRIN, NOXRED1, NPIPB2, NPIPB6, NPR3, NPY1R, NR1D1, NR2C2, NRCAM, NRG4, NRL, NSG2, NSMCE2, NSUN7, NT5DC4, NTF3, NUCB1, NUDC, NUDT13, NUDT22, NUDT9, NXF1, NXT2, ODAD4, ODAPH, OIT3, OLAH, OLFML2B, OLFML3, OR1F1, OR56A3, OSER1, OSGEPL1, P4HA1, P4HA2, P4HA3, PAMR1, PAN2, PAQR3, PATL2, PCBP3, PCDH12, PCDH9, PCF11, PCGF5, PCSK5, PDE1A, PDE3A, PDE7B, PDE8B, PDLIM5, PDZD2, PDZK1, PEBP4, PELI2, PEX11G, PEX5L, PEX6, PGF, PHF1, PHF24, PHF8, PIK3IP1, PIM2, PIP4P1, PIP5KL1, PITX2, PIWIL2, PKD1L1, PKD1L3, PKD2L2, PKNOX1, PLA2G10, PLA2G4C, PLA2G6, PLAC1, PLAC9, PLCD4, PLCG2, PLCH1, PLEKHA6, PLEKHD1, PLEKHH2, PLEKHS1, PLLP, PLOD1, PLOD3, PLPP1, PLPPR5, PLTP, PLXDC1, PMM1, PMVK, PNLDC1, PNPLA1, POFUT2, POU2AF1, POU2F2, PP2D1, PPARD, PPID, PPIL6, PPME1, PPP1R10, PPP1R15A, PPP1R1C, PPP1R3C, PPP1R42, PPP2CB, PRDM6, PRKCG, PRKD2, PRLR, PRMT8, PROCA1, PROM2, PROZ, PRR19, PRRT1, PSD, PSEN1, PSMC2, PTAFR, PTCH2, PTCHD4, PTGES3, PTGS2, PTH2R, PTK6, PTPRH, PTPRO, PWWP3A, PWWP3B, PXT1, PYROXD2, RAB3IP, RAB7A, RAD21L1, RADIL, RAI2, RALY, RALYL, RASGRF2, RASGRP1, RASGRP3, RASGRP4, RBAK-RBAKDN, RBM23, RBM44, RBM5, RDH12, REC114, RENBP, RETREG1, RFLNA, RFPL4A, RFTN2, RFX1, RGMA, RGPD2, RHEB, RHEX, RHOH, RHOJ, RIOK3, RIT1, RLF, RNF103-CHMP3, RNF185, RNF32, RNMT, ROPN1L, RPS6KL1, RSPH4A, RSPH9, RSRC2, RYR2, RYR3, SAMD15, SAMD4B, SAMTOR, SAP30BP, SAT1, SBSPON, SCFD1, SCIN, SCML1, SCN11A, SCPPPQ1, SCUBE2, SDF2, SDK2, SEC14L5, SECISBP2, SELENOK, SELENOM, SELENOW, SELPLG, SEM1, SEMA4D, SEMA6C, SERPINE3, SERPINH1, SERTAD3, SESN2, SEZ6L, SGPP2, SGSM1, SHC2, SHC4, SIX4, SKAP1, SKIC8, SLC10A1, SLC12A6, SLC12A7, SLC22A1, SLC22A14, SLC24A1, SLC25A17, SLC25A18, SLC25A33, SLC25A42, SLC26A4, SLC26A7, SLC29A3, SLC2A3, SLC2A9, SLC35A2, SLC35B2, SLC39A6, SLC3A2, SLC45A2, SLC4A10, SLC4A1AP, SLC5A10, SLC60A1, SLC6A12, SLC6A13, SLC6A4, SLC8A2, SLC8B1, SLC9A9, SLC9B1, SLCO1C1, SMIM47, SNAP23, SNIP1, SNRPA, SNX16, SNX3, SOCS3, SORBS1, SPACDR, SPAG1, SPAG9, SPARCL1, SPATA21, SPATA31G1, SPDYA, SPG11, SPHK2, SPINK4, SPMAP2L, SPMIP2, SPMIP6, SPOCK2, SPON1, SPTSSB, SQSTM1, SRGAP3, ST13, ST14, ST8SIA5, STAB2, STAG3, STAT2, STAT4, STIP1, STOX1, STX11, STX3, STX5, STXBP5L, SUGT1, SULF2, SUOX, SUPT7L, SWI5, SWT1, SYCP2L, SYNGAP1, SYNM, SYNPO2, SYT11, TAF7, TAF7L, TAMALIN, TAX1BP1, TBC1D15, TBC1D8, TBR1, TBX6, TBXAS1, TCEA3, TCEAL9, TCF7, TCP1, TCTN1, TEC, TEK, TENM1, TENT4B, TENT5A, TENT5C, TENT5D, TFAP2E, TFPI, TG, THAP9, THOC6, TICAM1, TINCR, TJP3, TLL2, TMC4, TMEM116, TMEM150B, TMEM150C, TMEM198, TMEM236, TMEM266, TMEM79, TMPRSS9, TNFSF9, TNN, TOGARAM2, TOP1, TOR3A, TPD52, TPP1, TRA2A, TRA2B, TRANK1, TREH, TRHR, TRIM26, TRIM3, TRIM36, TRIM54, TRIM59, TRIML2, TRMO, TRPM4, TRPT1, TRPV3, TSEN34, TSGA10, TSPYL2, TTC21A, TTC23L, TTC33, TTC39A, TTC6, TTLL3, TTLL9, TUFT1, TULP3, TUT7, TVP23A, TXK, TYR, TYRP1, TYSND1, UBB, UBC, UBE2B, UBE2D3, UBE2H, UBR2, UBXN8, UCP3, ULBP2, ULBP3, ULK2, UNC79, USP21, USP30, USP50, USPL1, VAV1, VAV3, VEGFD, VIPAS39, VPS37B, VSNL1, WAC, WASHC2A, WASHC2C, WBP2NL, WDR45, WDR49, WEE1, WHRN, WNT2B, WNT8B, WNT9A, XBP1, XKR3, XKRX, YIPF1, YIPF7, YPEL1, YPEL2, YPEL3, YTHDC1, ZBTB21, ZC3H11A, ZC3H12A, ZFAND2A, ZFAND2B, ZFAT, ZFP36, ZKSCAN3, ZNF117, ZNF227, ZNF235, ZNF274, ZNF280A, ZNF34, ZNF343, ZNF436, ZNF473, ZNF483, ZNF546, ZNF554, ZNF610, ZSCAN20, ZSCAN31, ZUP1

Column: SupplementalTableS5.xlsx-Figure_3_B-gene_name
Genes (1076): A1CF, AAMDC, AASS, ABAT, ABCA10, ABCA7, ABCB1, ABCB4, ABCC2, ABCC6, ABCG5, ABHD3, ABI3BP, ABITRAM, ABL2, ABTB2, ACBD4, ACER2, ACOT13, ACSBG1, ACSM4, ACTN2, ACVR1C, ACYP2, ADAM11, ADAMTSL4, ADARB2, ADCY10, ADCY5, ADGRG6, ADIPOR2, ADNP2, ADPRHL1, AGBL3, AHSA1, AK9, AKAP19, AKR1C3, AKR1C4, AKR1C8, ALDH1A2, ALDH8A1, ALG6, ALK, ALOXE3, ALPK3, AMPD3, ANGPT4, ANKAR, ANKDD1B, ANKFN1, ANKLE2, ANKRD1, ANKRD34B, ANKRD37, ANKRD42, ANXA10, AP1S3, AP3B2, AP4B1, AP5Z1, APLP1, APOLTP, APOM, APP, APTX, AQP6, ARG2, ARHGAP27, ARHGAP30, ARHGAP39, ARHGAP42, ARHGAP45, ARHGEF37, ARL4D, ARL9, ARMH1, ASGR1, ASIC4, ASTE1, ATF3, ATF7IP2, ATG4A, ATOSA, ATP13A4, ATP13A5, ATP2C1, ATP6V0D1, ATP6V1C1, ATPSCKMT, ATXN1L, ATXN7L1, AXDND1, AZI2, AZIN1, B4GALNT3, BAAT, BAG3, BAMBI, BANP, BBC3, BBOF1, BCAT2, BCL10, BCL2L12, BCO2, BDH2, BIN3, BMP4, BNIPL, BSN, BTBD16, BTLA, BUD31, C16orf96, C17orf67, C19orf38, C1QTNF1, C1S, C1orf226, C2, C2orf42, C5AR1, C6orf58, C9orf153, CA10, CA2, CAB39L, CACFD1, CACNA2D2, CACNG5, CACYBP, CADM2, CAMK1G, CAMTA1, CAP2, CAPN13, CARD16, CARS1, CASP9, CASS4, CATSPERD, CATSPERG, CATSPERT, CBX4, CCDC146, CCDC150, CCDC158, CCDC163, CCDC170, CCDC181, CCDC191, CCDC192, CCDC28B, CCDC63, CCDC73, CCDC81, CCDC88B, CCDC9, CCDC92, CCL28, CCN1, CCNL1, CCSER1, CCT4, CCT6B, CD163L1, CD226, CD247, CD72, CDC20B, CDCP1, CDH23, CDKL2, CDKN2AIP, CDKN2D, CDS1, CELA2B, CENATAC, CENPS-CORT, CEP68, CERS3, CFAP100, CFAP276, CFAP43, CFAP47, CFAP53, CFAP54, CFAP70, CFAP92, CGAS, CHAC1, CHADL, CHD2, CHDH, CHLSN, CHORDC1, CHRNA3, CHRNA5, CHRNB1, CHRNB4, CIMIP2C, CKM, CKS2, CLCN6, CLIC2, CLK1, CLP1, CLU, CLVS1, CNBD2, CNGB3, CNMD, CNNM2, CNNM4, CNTD1, CNTN5, COL14A1, COL17A1, COL21A1, COL28A1, COPA, COQ10B, COQ7, COX20, CPEB3, CPEB4, CPED1, CPM, CREBRF, CREG2, CREM, CRHR2, CRTAC1, CRY1, CRYAB, CRYBA1, CRYBB2, CRYM, CSF1R, CSNK1D, CSPG5, CSRP2, CTH, CTNNAL1, CTSS, CTXND1, CUBN, CWC25, CYLD, CYP2E1, CYP39A1, CYSTM1, CYTH1, DAGLB, DAPK1, DAPP1, DBP, DCAF8, DDAH2, DDIT4, DDR2, DDX43, DDX60, DEDD2, DEF6, DHX34, DIO1, DLEC1, DLG3, DLGAP2, DMGDH, DMRT1, DNAH10, DNAH12, DNAH17, DNAH2, DNAH3, DNAH6, DNAH7, DNAI3, DNAI7, DNAJA1, DNAJA4, DNAJB1, DNAJB13, DNAJB6, DNAJC19, DNALI1, DNER, DPYS, DRP2, DSE, DUSP15, DUSP16, DVL2, DYNC1I1, DYNLT2, DZIP3, EFCAB5, EFCAB8, EFHB, EGR1, EGR2, EIF2S2, EIF4A2, EIF5, ELAPOR1, ELOVL5, ELP1, EME1, ENGASE, ENO4, ENPP2, EPHA1, EPHA8, ERMP1, ERO1B, ESR1, ESR2, ESYT3, ETFDH, EWSR1, EXTL1, EYS, F10, FAAH, FAM117A, FAM124A, FAM149A, FAM149B1, FAM151B, FAM161A, FAM184B, FAM194C, FAM228B, FAM53A, FAM53C, FBLN7, FBXO4, FBXW10, FBXW12, FCGRT, FER1L5, FER1L6, FERMT3, FGF14, FHAD1, FICD, FKBPL, FKRP, FLT1, FLVCR2, FMNL2, FOS, FOXP2, FRMD6, FRZB, FSIP1, FTCD, FUT1, FXR1, FZD8, G2E3, GABARAPL1, GABRR2, GAL3ST4, GALNT3, GALNT9, GALNTL6, GAPDH, GARIN1A, GARIN2, GBE1, GCH1, GCNA, GCNT3, GDF9, GDPD4, GFM2, GFRA3, GHRHR, GIPC2, GJB7, GKAP1, GLCCI1, GLMP, GLRA1, GLYAT, GMFG, GMPR, GNMT, GNPDA1, GPBP1, GPHRA, GPHRB, GPM6B, GPN1, GPR160, GPR68, GPRC5C, GRIA1, GRIA4, GRIK5, GRM3, GRTP1, GTF2H1, GTF3C3, GULP1, H2BC18, HAPLN3, HBP1, HDAC9, HDX, HELQ, HERC4, HES7, HEXB, HHIPL2, HHLA2, HIBCH, HIKESHI, HK3, HLA-E, HMGCS1, HMOX1, HNRNPA2B1, HORMAD2, HPCA, HPD, HPRT1, HPS5, HPX, HSD17B14, HSD17B7, HSP90AA1, HSP90AB1, HSPA1A, HSPA1B, HSPA1L, HSPA4L, HSPA9, HSPB8, HSPD1, HSPH1, HUNK, ICA1, IDNK, IER2, IER5, IFI35, IHO1, IKZF4, IL12RB2, IL16, IL17D, IL21R, IL23A, IL34, ILRUN, IMPG1, ING1, INHBC, INTS12, INTS2, INTU, IP6K2, IQGAP2, IRAK2, IRF5, IRF8, ISG20, ISM2, IST1, ISY1-RAB43, ITGA1, ITGA10, ITGA2B, ITGA9, ITGB3BP, ITIH2, JAM3, JMJD6, JMY, JUN, KANSL1L, KAT5, KATNAL2, KCNB1, KCND1, KCNG2, KCNH1, KCNJ12, KCNN1, KCNN3, KCNQ2, KCNS1, KCNS3, KCTD18, KDM3A, KDM4D, KDM5A, KDM6A, KIAA1217, KIAA2012, KLHDC8A, KLHL20, KLHL24, KLHL25, KLRD1, KLRG1, KPTN, LAMP1, LAMTOR3, LARP4B, LDHC, LDLR, LENG1, LETM2, LGALS2, LGALS3, LGMN, LGR6, LHFPL4, LHX4, LIMK2, LMAN2L, LMOD1, LMTK3, LPAR5, LRGUK, LRP2BP, LRRC34, LRRC37B, LRRC39, LRRC9, LRRIQ3, LUZP2, LVRN, LY6G5C, LY6K, LY96, LYST, MAB21L3, MAFG, MAGI3, MAGIX, MAP1LC3A, MAP1LC3B, MAP3K12, MAP3K13, MAP3K15, MAP3K19, MAP6, MAP7D2, MAPK10, MAPT, MARCHF6, MATCAP2, MB, MBOAT7, MCF2, MCF2L, MCU, ME1, MERTK, MFSD11, MFSD2B, MGAM2, MIB1, MILR1, MLF1, MMACHC, MMP19, MMP24OS, MMRN2, MOAP1, MORC4, MORF4L2, MPIG6B, MPL, MPP4, MRAP2, MRPL18, MSMO1, MSRB3, MTCH1, MTHFR, MTMR11, MTRF1, MTUS2, MXD1, MXI1, MYH11, MYH14, MYH15, MYLK2, MYLK3, MYO15B, MYO1A, MYO1E, MYO5C, MYOM1, MYOZ2, MYRFL, N4BP2L1, N4BP2L2, NAA16, NAA38, NAALAD2, NAPA, NCKAP5L, NCSTN, NEB, NECAB1, NECAP2, NECTIN2, NEK10, NEK11, NEU1, NFAT5, NFE2L3, NGEF, NHERF1, NHLH1, NID1, NIM1K, NKAIN1, NKRF, NLGN3, NLRC3, NLRP14, NLRP4, NLRP9, NME9, NOP58, NOSTRIN, NOXRED1, NPIPB2, NPIPB6, NPR3, NPY1R, NR1D1, NR2C2, NRCAM, NRG4, NRL, NSG2, NSMCE2, NSUN7, NT5DC4, NTF3, NUCB1, NUDC, NUDT13, NUDT22, NUDT9, NXF1, NXT2, ODAD4, ODAPH, OIT3, OLAH, OLFML2B, OLFML3, OR1F1, OR56A3, OSER1, OSGEPL1, P4HA1, P4HA2, P4HA3, PAMR1, PAN2, PAQR3, PATL2, PCBP3, PCDH12, PCDH9, PCF11, PCGF5, PCSK5, PDE1A, PDE3A, PDE7B, PDE8B, PDLIM5, PDZD2, PDZK1, PEBP4, PELI2, PEX11G, PEX5L, PEX6, PGF, PHF1, PHF24, PHF8, PIK3IP1, PIM2, PIP4P1, PIP5KL1, PITX2, PIWIL2, PKD1L1, PKD1L3, PKD2L2, PKNOX1, PLA2G10, PLA2G4C, PLA2G6, PLAC1, PLAC9, PLCD4, PLCG2, PLCH1, PLEKHA6, PLEKHD1, PLEKHH2, PLEKHS1, PLLP, PLOD1, PLOD3, PLPP1, PLPPR5, PLTP, PLXDC1, PMM1, PMVK, PNLDC1, PNPLA1, POFUT2, POU2AF1, POU2F2, PP2D1, PPARD, PPID, PPIL6, PPME1, PPP1R10, PPP1R15A, PPP1R1C, PPP1R3C, PPP1R42, PPP2CB, PRDM6, PRKCG, PRKD2, PRLR, PRMT8, PROCA1, PROM2, PROZ, PRR19, PRRT1, PSD, PSEN1, PSMC2, PTAFR, PTCH2, PTCHD4, PTGES3, PTGS2, PTH2R, PTK6, PTPRH, PTPRO, PWWP3A, PWWP3B, PXT1, PYROXD2, RAB3IP, RAB7A, RAD21L1, RADIL, RAI2, RALY, RALYL, RASGRF2, RASGRP1, RASGRP3, RASGRP4, RBAK-RBAKDN, RBM23, RBM44, RBM5, RDH12, REC114, RENBP, RETREG1, RFLNA, RFPL4A, RFTN2, RFX1, RGMA, RGPD2, RHEB, RHEX, RHOH, RHOJ, RIOK3, RIT1, RLF, RNF103-CHMP3, RNF185, RNF32, RNMT, ROPN1L, RPS6KL1, RSPH4A, RSPH9, RSRC2, RYR2, RYR3, SAMD15, SAMD4B, SAMTOR, SAP30BP, SAT1, SBSPON, SCFD1, SCIN, SCML1, SCN11A, SCPPPQ1, SCUBE2, SDF2, SDK2, SEC14L5, SECISBP2, SELENOK, SELENOM, SELENOW, SELPLG, SEM1, SEMA4D, SEMA6C, SERPINE3, SERPINH1, SERTAD3, SESN2, SEZ6L, SGPP2, SGSM1, SHC2, SHC4, SIX4, SKAP1, SKIC8, SLC10A1, SLC12A6, SLC12A7, SLC22A1, SLC22A14, SLC24A1, SLC25A17, SLC25A18, SLC25A33, SLC25A42, SLC26A4, SLC26A7, SLC29A3, SLC2A3, SLC2A9, SLC35A2, SLC35B2, SLC39A6, SLC3A2, SLC45A2, SLC4A10, SLC4A1AP, SLC5A10, SLC60A1, SLC6A12, SLC6A13, SLC6A4, SLC8A2, SLC8B1, SLC9A9, SLC9B1, SLCO1C1, SMIM47, SNAP23, SNIP1, SNRPA, SNX16, SNX3, SOCS3, SORBS1, SPACDR, SPAG1, SPAG9, SPARCL1, SPATA21, SPATA31G1, SPDYA, SPG11, SPHK2, SPINK4, SPMAP2L, SPMIP2, SPMIP6, SPOCK2, SPON1, SPTSSB, SQSTM1, SRGAP3, ST13, ST14, ST8SIA5, STAB2, STAG3, STAT2, STAT4, STIP1, STOX1, STX11, STX3, STX5, STXBP5L, SUGT1, SULF2, SUOX, SUPT7L, SWI5, SWT1, SYCP2L, SYNGAP1, SYNM, SYNPO2, SYT11, TAF7, TAF7L, TAMALIN, TAX1BP1, TBC1D15, TBC1D8, TBR1, TBX6, TBXAS1, TCEA3, TCEAL9, TCF7, TCP1, TCTN1, TEC, TEK, TENM1, TENT4B, TENT5A, TENT5C, TENT5D, TFAP2E, TFPI, TG, THAP9, THOC6, TICAM1, TINCR, TJP3, TLL2, TMC4, TMEM116, TMEM150B, TMEM150C, TMEM198, TMEM236, TMEM266, TMEM79, TMPRSS9, TNFSF9, TNN, TOGARAM2, TOP1, TOR3A, TPD52, TPP1, TRA2A, TRA2B, TRANK1, TREH, TRHR, TRIM26, TRIM3, TRIM36, TRIM54, TRIM59, TRIML2, TRMO, TRPM4, TRPT1, TRPV3, TSEN34, TSGA10, TSPYL2, TTC21A, TTC23L, TTC33, TTC39A, TTC6, TTLL3, TTLL9, TUFT1, TULP3, TUT7, TVP23A, TXK, TYR, TYRP1, TYSND1, UBB, UBC, UBE2B, UBE2D3, UBE2H, UBR2, UBXN8, UCP3, ULBP2, ULBP3, ULK2, UNC79, USP21, USP30, USP50, USPL1, VAV1, VAV3, VEGFD, VIPAS39, VPS37B, VSNL1, WAC, WASHC2A, WASHC2C, WBP2NL, WDR45, WDR49, WEE1, WHRN, WNT2B, WNT8B, WNT9A, XBP1, XKR3, XKRX, YIPF1, YIPF7, YPEL1, YPEL2, YPEL3, YTHDC1, ZBTB21, ZC3H11A, ZC3H12A, ZFAND2A, ZFAND2B, ZFAT, ZFP36, ZKSCAN3, ZNF117, ZNF227, ZNF235, ZNF274, ZNF280A, ZNF34, ZNF343, ZNF436, ZNF473, ZNF483, ZNF546, ZNF554, ZNF610, ZSCAN20, ZSCAN31, ZUP1

Column: SupplementalTableS5.xlsx-Figure_3_F-gene_name
Genes (11): DNAJA4, DNAJB1, DNAJB6, FOS, GAPDH, HMOX1, HSPA1A, HSPA1B, JUN, PPP1R15A, ZFP36

Column: SupplementalTableS5.xlsx-Figure_4_A_C_D-Gene
Genes (8): DNAJA4, DNAJB1, DNAJB6, FOS, HSPA1B, JUN, PPP1R15A, ZFP36

Column: SupplementalTableS5.xlsx-Figure_5_G-gene_name
Genes (201): AASS, ABCA7, ABCB1, ABCB4, ABCC2, ABL2, ACTN2, ADPRHL1, ANKAR, ANKRD42, AP4B1, APP, ARHGAP27, ARL4D, ARL9, ASGR1, ATF3, AZIN1, BAG3, BCL10, BCO2, BUD31, C1QTNF1, C1S, C5AR1, C9orf153, CASS4, CATSPERG, CCDC170, CCDC88B, CCDC92, CCNL1, CDCP1, CDKN2AIP, CENPS-CORT, CFAP53, CFAP70, CHAC1, CHD2, CHDH, CHORDC1, CLCN6, CLK1, CPEB3, CPEB4, CREBRF, CREG2, CREM, CSF1R, CWC25, CYLD, DDX60, DEDD2, DNAJA4, DNAJB1, DYNLT2, EGR1, EGR2, ELAPOR1, ELP1, ERO1B, ESR1, FAM117A, FAM149A, FAM161A, FERMT3, FOS, FRZB, GALNT3, GALNT9, GCNA, GDF9, GPBP1, GPN1, HDAC9, HMGCS1, HMOX1, HSD17B7, HSP90AA1, HSPA1A, HSPA1B, HSPA1L, HSPD1, HSPH1, IER2, IER5, IKZF4, ING1, INTS2, ITGA10, JMJD6, JUN, KANSL1L, KDM5A, KDM6A, LDLR, LHFPL4, LRP2BP, LRRC39, MAB21L3, MAPT, MATCAP2, MBOAT7, MERTK, MILR1, MLF1, MYH15, MYO1E, N4BP2L1, N4BP2L2, NAA16, NEB, NECTIN2, NFAT5, NHLH1, NLGN3, NPIPB6, NRCAM, NSMCE2, NTF3, NUDT9, ODAPH, OSER1, PAN2, PCF11, PDE3A, PEBP4, PELI2, PEX6, PGF, PKD1L1, PLA2G4C, PLA2G6, PLEKHH2, PNLDC1, POU2F2, PPP1R10, PPP1R15A, PPP1R42, PRKD2, PRLR, PROCA1, PRR19, PSEN1, PTAFR, PTCHD4, PTGS2, PWWP3A, PWWP3B, RAB3IP, RENBP, RFPL4A, RFX1, RSRC2, SAMD4B, SECISBP2, SESN2, SIX4, SLC25A17, SLC29A3, SLC2A9, SNX3, SOCS3, SPACDR, SPAG9, SPDYA, SPHK2, SPTSSB, SRGAP3, ST14, SULF2, TAF7, TBR1, TENT4B, TENT5A, TENT5C, TICAM1, TINCR, TMC4, TOP1, TPP1, TRIM26, TRIM36, TRIML2, TSPYL2, TTLL3, TUFT1, UBC, UBR2, USPL1, VAV3, WBP2NL, WNT2B, YPEL2, ZBTB21, ZC3H12A, ZFAND2A, ZFP36, ZNF473, ZNF546, ZSCAN20

Column: SupplementalTableS5.xlsx-Figure_S11-Gene
Genes (6): ANKRD1, AZIN1, HSP90AB1, HSPD1, SOCS3, UBC
